Paper: PMC4966758
Gene lists read by software from the paper's tables and supplementary files (Rummagene). Names were converted to human gene symbols, whatever the organism studied; row order is not kept.

Column: 12906_2016_Article_1234.nxml--gene
Caption: Time PCR system (ABI, 7500, NY, USA). Primers are shown in detail in Table **1**  Primers applied in the experimentsCCNB1CCNA2CCNB2CCNB3TGFb1GAPDH
Genes (5): CCNA2, CCNB1, CCNB2, CCNB3, GAPDH
